Paper: PMC2020443
Gene lists read by software from the paper's tables and supplementary files (Rummagene). Names were converted to human gene symbols, whatever the organism studied; row order is not kept.

Column: pone.0001061.s003.xls-Fig3A-NOTE_THERE_ARE_TWO_SHEETS_IN_THIS_EXCEL_FILE
Caption: of approximately 450 genes common to all human tissues in our study (Table 1, **Figure S3**)  (0.09 MB XLS)  Click here for additional data file
Genes (287): ABCB6, ACTL6A, AK2, ANP32E, AP2S1, AP4B1, ARHGAP11A, ATF2, ATM, ATP6V0A1, BCKDHA, BCKDHB, BCS1L, BLM, BNIP3L, BRCA1, BRD1, BUB1B, BYSL, CALU, CASP8AP2, CBX5, CCNA2, CCNB1, CCNB2, CCNG2, CDC23, CDC25A, CDC25C, CDC45, CDC6, CDC7, CDK2, CDK2AP2, CENPF, CENPH, CFL1, CHEK2, CKS2, CMC2, CNOT3, CNOT4, CNOT9, COPS7B, COX8A, CSTF1, CSTF2T, CSTF3, CWC15, CWC27, CYB5B, DCLRE1B, DCLRE1C, DDX10, DDX24, DDX41, DHX35, DIS3, DMTF1, DSN1, E2F3, EAF2, EEF1B2, EEF1E1, ERP29, EXO1, FAM216A, FANCD2, FBXO8, FDPS, FDXR, FEN1, FFAR2, FHIT, FKBP3, FNTB, GAPDH, GCA, GLO1, GOT1, GPHN, GTF2H1, GTPBP1, H2AC11, H2AC12, H2AC13, H2AC14, H2AC16, H2AC17, H2AC18, H2AC6, H2AC7, H2AZ1, H2BC11, H2BC12, H2BC13, H2BC14, H2BC15, H2BC17, H2BC3, H3C2, H3C3, H3C4, H4C1, H4C12, H4C2, H4C3, HACL1, HMGB2, HNRNPA1, HSPA13, INCENP, ING3, ITGB3BP, KIF15, KIF20A, KIF20B, KIF22, KIF2C, KIF4A, KLHL7, KNL1, KPNB1, KRR1, L3MBTL2, LSM3, LSM5, MAD2L1, MAP3K7, MCM3, MCM8, MDH1, METTL13, METTL2B, MGME1, MLH1, MMUT, MRE11, MRM2, MRPL18, MRPL27, MRPL37, MRPL46, MRPL57, MRPS11, MRPS14, MRPS16, MSH2, MTAP, MTF2, MTHFD1, MTMR4, MTR, NAGK, NCBP1, NDC80, NDUFS1, NEK2, NEU1, NFKBIB, NFYA, NOX3, NPAT, NRDC, NT5DC3, NUDC, NUDT1, NUDT2, NUDT21, NUF2, NUP98, NUSAP1, OPA1, ORC1, ORC2, ORC3, ORC6, ORMDL2, PBK, PCLAF, PCNA, PDE6D, PELO, PEX19, PI4K2A, PLAA, PLK1, PLK4, PMS2, PNN, POLA1, POLE3, POLR2J, POLR2K, PPP1R12B, PRIM2, PRMT1, PRPF4, PSMA1, PSMA5, PSMC3IP, PSMD14, R3HDM1, RAD51, RAD54B, RANGAP1, RBL1, RBM15, RFC3, RFC5, RNASE4, RNF26, RNF40, RNF5, RO60, RPRD1B, RPS20, RPS6KA5, RPS6KB1, RRM1, RTN4, SAMHD1, SARNP, SDHAF3, SLC25A3, SLC2A8, SLC31A1, SMAD4, SMARCA5, SMC2, SMC3, SMC4, SNIP1, SNRPD2, SNRPF, SNX1, SNX5, SON, SRPRA, SRSF1, SRSF10, SRSF2, STAM, STIP1, STOML2, SUCLG1, SULT1A3, SUMO1, SUPT16H, TAF11, TAF1A, TCERG1, TCF19, TCP1, TESK2, TIMELESS, TIMM23, TIMM8A, TMBIM6, TMEM126B, TMEM258, TMPO, TMX1, TOP2A, TOPBP1, TPX2, TRIM26, TTF2, TYMS, UBE2C, UBE2T, UBE2V1, UCHL5, UPF3B, USP1, USP5, VPS29, VPS35, VPS45, WDHD1, XRCC1, XRCC4, XRCC5, ZNF214, ZNF331, ZNF85, ZWINT
